Paper: PMC5716703
Source: Rummagene, which extracts columns of genes from supplementary tables. Genes are given as human symbols even where the study used another organism, and not in the table's order.

Column: oncotarget-08-97928-s002.xls-Blad1-Supplementary_Table_S1_Overview_of_the_siRNA_re-screen_performed_on; oncotarget-08-97928-s002.xls-Blad1-Unnamed_2; oncotarget-08-97928-s002.xls-Blad1-Unnamed_4
Caption: this criterion, for VU-SCC-120 (HNSCC) we identified 211 lethal siRNAs (66%) (Table 1 and **Supplementary Table 1**)
Genes (313): ADAMTS17, AGFG2, AHSP, ALDH18A1, ANAPC1, ANAPC4, AP5S1, APCDD1L, AQR, ARCN1, ARFGEF1, ARHGAP20, ARL14, ARSG, ASB16, ASNS, ATP6AP1, BIRC5, CACTIN, CALCOCO2, CCT4, CCT7, CCT8, CD207, CDC40, CDC5L, CDCA8, CDK1, CDK11A, CELF5, CENPE, CEP72, CFAP47, CHMP2A, CKAP5, COL10A1, COL20A1, COPA, COPB1, COPB2, COPG1, COPZ1, COPZ2, CRNKL1, CSDC2, CSNK2A2, CSTA, CWC15, CWC22, DDB1, DDX19A, DDX19B, DDX3X, DDX42, DHX8, DKK3, DRC12, DSE, EFTUD2, EIF1AX, EIF2B3, EIF2S1, EIF2S2, EIF2S3, EIF3A, EIF3B, EIF3C, EIF3G, EIF3I, EIF4A3, EIF4E, EPRS1, EPS8L1, ETF1, FAU, FBXO30, GABRB2, GABRR1, GNPDA1, GPX4, GSKIP, GSPT1, HAPLN2, HEMK2, HES4, HNRNPC, HNRNPK, HNRNPL, HNRNPU, IK, INCENP, INTS4, ISCU, ITGAV, JAKMIP3, KDM4A, KIF11, KIF18A, KIF23, KLHL1, KPNB1, KRTAP13-2, KYAT3, LARS1, LCE3A, LIF, LOXL3, LPAR3, LRRC61, LSM7, MC3R, MCEMP1, MED21, MFAP1, MS4A14, MST1R, NAA38, NAB1, NAPA, NDE1, NSA2, NXF1, OGDH, OR1J2, PABPN1, PCDHB13, PCF11, PEPD, PES1, PHF5A, PLK1, PLPP2, PLRG1, POLD4, POLR2A, POLR2B, POLR2C, POLR2D, POLR2E, POLR2F, POLR2G, POLR2I, POLR3E, POLR3H, POMP, PRKAG3, PRLH, PRP4K, PRPF18, PRPF31, PRPF38A, PRPF8, PSMA1, PSMA2, PSMA4, PSMA5, PSMA6, PSMA7, PSMB3, PSMB5, PSMB6, PSMB7, PSMC3, PSMC4, PSMC5, PSMD1, PSMD14, PSMD2, PSMD3, PSMD6, PSMD7, PSMD8, RAC1, RACGAP1, RAN, RASAL2, RB1CC1, RBBP9, RBM22, RBM8A, RFT1, RFWD3, RPA1, RPAP2, RPH3A, RPL10, RPL10A, RPL11, RPL12, RPL13A, RPL14, RPL17, RPL18, RPL21, RPL23, RPL26, RPL27, RPL27A, RPL3, RPL30, RPL31, RPL32, RPL34, RPL35A, RPL36, RPL37, RPL37A, RPL4, RPL5, RPL6, RPL7, RPL7A, RPL8, RPL9, RPLP0, RPS10, RPS11, RPS12, RPS13, RPS14, RPS15A, RPS16, RPS17, RPS18, RPS19, RPS2, RPS20, RPS21, RPS23, RPS24, RPS26, RPS27A, RPS29, RPS3, RPS3A, RPS4X, RPS5, RPS6, RPS7, RPS8, RPS9, RPSA, RRM1, RRM2, RSL24D1, RTL10, RUVBL1, RUVBL2, SALL1, SAMD4B, SART1, SEC61A1, SEC61G, SETD4, SF3A1, SF3A3, SF3B1, SF3B2, SF3B4, SF3B5, SF3B6, SFPQ, SLC31A2, SLC39A5, SMU1, SNRNP200, SNRNP70, SNRPA1, SNRPB, SNRPC, SNRPD1, SNRPD2, SNRPD3, SNU13, SNW1, SON, SP7, SPAG1, SPANXA1, SPANXA2, SPDL1, SRCAP, SRP54, SRRT, SRSF3, SUPT5H, SUPT6H, TAS2R45, TBL3, TCF20, TLN1, TMEM51, TPX2, TUBA1B, TUBA1C, U2AF2, UBA52, UBB, UBC, UBL5, USP39, WBP11, WDR11, WDR46, WEE1, XAB2, XPNPEP3, XPO1, YARS2, ZBTB2, ZNF580, ZNF830, ZSWIM6
